Paper: PMC9331898
Gene lists read by software from the paper's tables and supplementary files (Rummagene). Names were converted to human gene symbols, whatever the organism studied; row order is not kept.

Column: medicina-58-00984.nxml--Genetic
Caption: lipoproteinaceous deposits in the alveoli [7,8]. The above-mentioned causes of PAP are summarized in **Table 1**  Causes of PAPSFTPBSFTPCNKX2-1ABCA3SLC7A7CSF2RA
Genes (6): ABCA3, SFTPB, NKX2-1, SFTPC, SLC7A7, CSF2RA
